Paper: PMC5110552
Gene lists read by software from the paper's tables and supplementary files (Rummagene). Names were converted to human gene symbols, whatever the organism studied; row order is not kept.

Column: fphys-07-00548.nxml--Antibody
Caption: template cDNA adding FastStart Universal SYBR Green Master (Roche #04913850001) and specific primers (Table **2**)  Primers used in qPCR analysisβ-MHCcTnTIL13Rα1IL10RMMP2TIMP2
Genes (10): MYC, TAC4, PFKFB3, GAPDH, PTGS2, NANOG, KLF4, SLC2A1, TNNT2, NANOS2
